Paper: PMC12561031
Source: Rummagene, which extracts columns of genes from supplementary tables. Genes are given as human symbols even where the study used another organism, and not in the table's order.

Column: antioxidants-14-01174.nxml-Table_2-Gene
Genes (9): GK, GPX1, HMOX1, IL18, IL6, MT-CO2, NQO1, PPIA, SOD1
